Paper: PMC2967494
Gene lists read by software from the paper's tables and supplementary files (Rummagene). Names were converted to human gene symbols, whatever the organism studied; row order is not kept.

Column: 1755-8794-3-46.nxml--Unnamed_0
Caption: The lung i.n. sample expressed higher levels of the tissue-homing CC chemokines Ccl1, Ccl**2**  Production of chemokines by lung lymphocytes ex vivo after immunization with Ad85A i.d. or i.nChemokineCCL2CCL3CCL4CCL5CXCL9CXCL16
Genes (6): CCL2, CCL3, CCL4, CCL5, CXCL16, CXCL9
